Paper: PMC10845658
Source: Rummagene, which extracts columns of genes from supplementary tables. Genes are given as human symbols even where the study used another organism, and not in the table's order.

Column: 13287_2024_3649_MOESM1_ESM.docx-1-GeneID; 13287_2024_3649_MOESM1_ESM.docx-1-Gene
Genes (61): AFF1, ATF3, BARX2, BNC1, CDCA7L, CEBPB, CREB3L1, DLX5, DPF3, EPAS1, ETS2, ETV6, FOSB, FOSL2, GRHL2, HAND1, HES1, HNF1B, IKZF1, ISX, KCNIP4, KLF13, KLF6, LEF1, LMX1A, LRRFIP1, MAFK, MEF2A, MEF2D, MITF, MYOCD, NFATC2, NKX2-4, NKX2-5, NOCT, NOTCH2, NPAS4, PAX1, PPARGC1A, PRDM8, PRRX1, PURB, RREB1, RUNX1T1, SALL3, SMAD7, TBX3, TBX4, TBX5, TEAD1, TFAP2B, TFAP2C, TFCP2L1, TOX3, TP73, TRIM24, WNK1, ZBTB43, ZBTB7C, ZNF611, ZNF770
